Paper: PMC10002683
Source: Rummagene, which extracts columns of genes from supplementary tables. Genes are given as human symbols even where the study used another organism, and not in the table's order.

Column: nihpp-2023.02.28.530478v1.nxml--Female
Caption: mutation status and patient sex using publicly available data from NCBIs GEO (GEO dataset GSE**3**)  Differential expression of genes between tumor tissues by KRAS subtype and compared to normal tissues from female CRC patients using data from NCBI GEO: GSE39582. Wilcoxon Mann-Whitney U tests were performed, and p-values were adjusted for false discovery rates (Benjamini-Hochberg). The p-values and fold changes that are significantly altered are in bold. KRAS mutant tumors (n=66), KRAS wild type tumors (n=108), normal tissues (n=5)GeneIron accumulationNFE2L2FTH1FTLFECHABCB6TFRCHMOX1NOX1MT1GDPP4NCOA4Iron transportSLC11A2SLC39A14SLC39A8Lipid peroxidationGPX4AIFM2EGFRACSL4LPCAT3ALOX12ALOX15GSH biosynthesisSLC7A11SLC3A2GSSGCLCGCLMNFS1CDKN1AGSRTranssulfuration pathwayCBSCTHMevalonate pathwayHMGCRFDFT1OtherATF4
Genes (8): NFS1, CDKN1A, GSR, GSS, SLC7A11, GCLC, SLC3A2, GCLM
